Paper: PMC10910780
Gene lists read by software from the paper's tables and supplementary files (Rummagene). Names were converted to human gene symbols, whatever the organism studied; row order is not kept.

Column: 12967_2024_Article_5041.nxml-Table_2-Neurodegenerative_disease
Genes (12): SOD1, LRRK2, SNCA, PRKN, HTT, TARDBP, GBA1, PSEN1, C9orf72, FUS, APP, PINK1
